Paper: PMC12052099
Source: Rummagene, which extracts columns of genes from supplementary tables. Genes are given as human symbols even where the study used another organism, and not in the table's order.

Column: pbio.3003073.s006.xlsx-Fig3A-MS_monocyte_cluster_1_Log2FC
Genes (44): ABI1, ADAM9, APP, ATP6V0A1, ATP6V1C1, AZIN1, BCAS2, BNIP3L, CACYBP, CD83, CLK1, CPED1, DDX3Y, DNAJA4, DNAJB1, DNAJB6, FAM110B, FAM13A, FOXP2, FXR1, HMOX1, HNRNPU, HSP90AB1, HSPA1A, HSPA6, HSPH1, NEDD4L, NFAT5, NFKB1, OTULIN, P4HA1, PKDCC, RAPGEF1, ROR2, SERPINH1, SESN3, SLC7A5, SNAP23, SREBF2, STIP1, TCP1, TRA2B, UBC, USP6NL

Column: pbio.3003073.s006.xlsx-Fig3B-MS_monocyte_cluster_2_Log2FC
Genes (51): ACSL4, ADCY3, ARID5B, ATP1B3, BASP1, BCAT1, BMP6, BNIP3, CD83, CDCP1, DMXL2, ERO1A, FAM13A, FGFR1, FMNL2, FOXK2, GABARAPL1, GLUL, HIF1A, HILPDA, HK2, HMOX1, IFRD1, INPP4A, ITGB1, JARID2, LPCAT1, MALT1, MYO10, NAMPT, NFKB1, NR4A2, OLR1, P4HA1, PADI2, PDE8A, PDK1, PLAUR, PMEPA1, RAPGEF1, RASSF3, RGS9, RNMT, SHC3, SIPA1L1, SLC7A5, SULF2, TNFRSF1B, USP36, VEGFA, ZNF331

Column: pbio.3003073.s006.xlsx-Fig3C-qPCR
Genes (18): BCAS2, BCAT1, CACYBP, CD83, CLK1, DNAJB6, ERO1A, FMNL2, FXR1, HIF1A, HSPH1, NAMPT, P4HA1, PKDCC, SESN3, SNAP23, TCP1, ZNF331

Column: pbio.3003073.s006.xlsx-SFig3E-qPCR_MS_monocytes_non-significantly_regulated_in_SPMS
Genes (22): ATP1B3, BASP1, DNAJA4, DNAJB1, FGFR1, GABARAPL1, HK2, HMOX1, HSPA6, LPCAT1, MYO10, OLR1, RASSF3, RGS9, SERPINH1, SLC7A5, SREBF2, STIP1, SULF2, TNFRSF1B, USP36, VEGFA
